Paper: PMC6155204
Source: Rummagene, which extracts columns of genes from supplementary tables. Genes are given as human symbols even where the study used another organism, and not in the table's order.

Column: 41389_2018_85_MOESM14_ESM.xlsx-Hoja1-Unnamed_1
Caption: been described as modifying the expression of some ECM proteins, including fibronectin and Collagen I**2**  Supplemental Table 2
Genes (84): TIMP3, MMP12, ADAMTS13, SPARC, MMP14, LAMA1, LAMA3, ITGA8, COL5A1, COL14A1, MMP9, MMP16, CTNND1, SELP, CNTN1, FN1, TGFBI, MMP7, COL12A1, ITGA3, COL6A1, SELE, COL8A1, MMP3, THBS1, CLEC3B, THBS3, ITGA4, SGCE, SPG7, ANOS1, MMP8, MMP1, MMP2, VCAM1, PECAM1, ITGB4, CD44, COL16A1, MMP11, CCN2, SPP1, ITGA1, ITGA2, ITGB1, ITGAM, ITGA5, TIMP1, COL11A1, LAMB1, LAMA2, SELL, CDH1, CTNNA1, NCAM1, VCAN, ECM1, VTN, ITGB2, ADAMTS8, CTNND2, TIMP2, COL1A1, TNC, ADAMTS1, THBS2, HAS1, ITGA7, COL6A2, ITGB3, ITGB5, COL4A2, LAMB3, COL15A1, MMP10, CTNNB1, ITGA6, COL7A1, ITGAV, MMP13, MMP15, LAMC1, ITGAL, ICAM1
